Paper: PMC4119174
Gene lists read by software from the paper's tables and supplementary files (Rummagene). Names were converted to human gene symbols, whatever the organism studied; row order is not kept.

Column: v1.xml-Table_1-Gene
Genes (12): TLR4, CRP, IL1B, TNF, PPARG, CXCL8, TCF7L2, IL10, RNASEL, ADIPOQ, LEP, IL6
